Source: Rummagene, which extracts columns of genes from supplementary tables. Genes are given as human symbols even where the study used another organism, and not in the table's order.

Genes (1628): ZKSCAN7, FAM20A, CH25H, FZD4, CSRP2, SRPX, KLRB1, TMEM273, ZNF660, SCHIP1, TCEAL7, FMOD, PI15, PRELP, RGN, SASH1, TRO, PPP2R1B, NAP1L2, LIF, PYGM, TIPARP, AOC3, DIPK2B, ITGA7, FNDC5, ST3GAL3, SATB1, GEM, LRRN4CL, NRIP2, NSG1, CLU, CYRIA, AMOTL2, MERTK, INMT, B3GNT5, CEP85L, SGSM1, RECK, RHOJ, C1QTNF2, KANK4, ALDH1A1, ALDH1A3, ANK2, IRS1, PCDHGA4, MAFF, EGR2, ADORA1, SLC14A1, PPL, LCAT, PCSK5, ABTB3, GULP1, SVEP1, HOXA10, SFRP1, GJD3, CCM2L, CLDN11, IFFO2, KLF6, MOB3C, SOX17, GHR, BHMT2, CDH13, COLGALT2, SACS, ACAA2, KIAA1614, BEND5, FERMT2, FGD4, EHBP1, CES1, EFNB3, LIPE, RHOU, FGFR1, PRUNE2, MYH3, SHE, ID4, VIPR1, GRAMD2B, SORBS2, SPART, ZNF219, DLL1, NOTCH4, CD79B, RBM20, OSBPL1A, IL1R1, FEZ1, RBP7, OXER1, RNF180, TMEM178A, CRYAB, ZNF667, IGIP, NIBAN1, WASF3, GPRASP2, ACTG2, SPRY2, AMT, EVC2, SHMT1, ZSCAN23, JPH4, ERG, ZNF662, TUB, PELI2, DIRAS3, CEBPD, NEGR1, ASPNAT, SLC12A4, INHBB, PLAAT3, RASSF6, ZNF559, TMEM255A, ANGPT1, NDNF, MYC, FAT2, IL34, CAVIN2, PDZD2, LYNX1, GAS7, PPP1R36, PPP1R16B, PDLIM4, CSRNP1, MAMDC2, CAVIN1, GPD1, FBLN2, FLNC, NUDT7, AOX1, ACVR1C, MEF2C, PRDM8, DKK3, EPDR1, EZH1, PTGIS, PPP1R1B, COX7A1, EPB41L2, AFF2, FAM107A, ARHGEF6, CLCN4, TPM2, CTTNBP2, KLHL29, CTIF, ARHGEF10, CREB5, EVA1C, ARID5B, FLT4, LAMA3, PDLIM1, FRMD3, SEMA3A, JPH2, CD209, DYNC1I1, TM4SF18, LGR4, TNFSF12, MAP3K20, CSF1, ACKR3, PTH1R, EFEMP1, RADX, NFIB, KALRN, L3MBTL4, LYPD6, ANGPTL2, AKAP7, CXCL12, AGPAT2, ATP1B2, IRS2, MYCT1, ADAMTS9, FAM124B, NPAS3, NFIX, RGL1, MME, PCDHB4, ETV5, PPARGC1B, ARHGAP6, TSPAN11, ZNF711, CD34, HSPA12A, ADAM32, PRX, SV2B, STUM, ARHGAP10, MESP1, ALOX15B, SLC25A37, KLHL13, NPHP3, ISM1, TRIM2, RNF125, SLC25A18, FAM180A, GDF10, FABP5, TLE2, SPATA18, FREM1, TESC, SLAIN1, EMP1, VENTX, RASIP1, SOX8, EPHA2, SLC35F1, DOCK11, NALCN, CLIP4, KCNC4, BAALC, TRPC1, CHST3, TSHZ2, GPM6B, GLI1, GNAI1, NOVA1, POPDC1, TBX18, ELMOD3, PDE7B, CYP11A1, SSPN, SOX15, THSD7A, KCNN4, HCAR3, PCDH19, SLC35G1, RTN1, MYL9, SPTBN1, LRRC2, PTPN21, ATOH8, ACSL5, RAI2, SEMA3D, SLC27A1, ABCA6, EPS8, MGAT3, GNAL, PRIMA1, PCDHB5, GPRC5B, AQP1, PID1, PCDHGA11, MKX, GIMAP8, ARRDC4, DMGDH, PRR4, TIMP4, CCDC136, RNF217, ZNF454, KLF13, TAMALIN, ADM5, MYH11, PLSCR4, ANKDD1A, STEAP1, OXCT1, EDA, TP63, PTPRM, PTCHD4, LRP4, PCDHGA3, PIP5K1B, SLC2A12, ADRA1B, GAS6, PEG3, ACADVL, LEPR, BEND7, HCAR1, PNPLA2, EOGT, TRABD2A, INTS6L, CDC14B, CCDC69, CDKN1C, TNN, SAMD13, ABCA5, HSPB8, ANGPTL1, CLIC2, SHROOM4, TGFBR3, CYGB, MELTF, SERP2, RAMP2, CCL18, MMD, GPT, PYGL, FOXC1, ADGRA2, ANKS6, ACACB, VWA5A, TCEAL5, TK2, ST6GALNAC1, CPXM2, GJC2, CCDC17, PRKAR2B, RBMS2, EML5, SIRPB1, APOBEC3C, SPRY1, PPP1R14A, STAT5B, FMO2, IGF1, CDC42EP5, TSPAN2, LY6G5B, PC, PDZD4, FAM43A, CDH12, IL17RD, NPTX1, MAP6, CLEC1A, CNRIP1, GSPT2, CFH, ZNF154, AKAP3, ABCG2, DNHD1, JAM3, PCDH18, HYCC1, ULBP3, MYO7A, CYP26B1, EYA2, FSTL1, ST3GAL6, GPAT2, PLIN5, FILIP1L, CHRFAM7A, PGCKA1, PARD3B, RYR1, PHLDA1, SAV1, CEP112, ADGRD1, DZIP1L, MT1E, MCTP2, MSRB3, IGF2BP2, FAM110D, PLIN1, SEMA5A, CORO2B, ARGLU1, ACO1, SBSPON, ANKRD29, PITPNM3, CTF1, LAMC2, GRK3, PLN, OGN, CHL1, EFNA5, COL4A6, ZNF471, GALNT16, HOXD9, NES, GIMAP1, BMP6, FAM13C, DPY19L2, RNF128, SH3RF2, PDK4, SCML1, DEMA1, HBA2, STAT4, NCOA7, P3H2, CD200, FBXO17, DAAM2, MRAS, GYPC, FAT4, PTX3, BANK1, MYH7B, NDN, DMRT3, RGCC, NECAB1, CNN1, PRKN, SPTB, EGR1, ZBTB20, TNS2, CNTN1, PABPC5, RASL10A, ST6GALNAC3, NAV3, ADRB2, MID1, RNF112, TUBB6, PARM1, NAALADL1, ASS1, ALDOC, RRAS2, ABCA1, ZCCHC24, ABCA9, CCND2, MYCBP2, CYYR1, PLEKHA4, SNCAIP, MCOLN3, ENPP2, PTHLH, IQCN, CR1, NYNRIN, ETV1, ZNF462, ARHGEF28, KCNJ8, SAA1, GIMAP5, ITSN1, SPARCL1, HSPB7, P2RY12, VSNL1, PNMA8B, MRAP2, FAM171A1, G0S2, DENND2C, GCNT4, HAND2, BMP4, ZNF391, SLPI, APOD, ITGA9, EGFLAM, SHANK3, OLFML1, WNT5B, GOLGA6L10, MEOX1, ZNF483, COX4I2, TTN, RNF182, ADHFE1, HOXD3, SMAD9, EFCAB13, KRT5, CHI3L2, ATP6V1B1, ADGRG2, RDH5, SESN1, STBD1, ATF3, CDC14A, ZNF106, ZNF521, GABRP, FRMD4A, SCNN1B, SLC1A3, PIK3R1, FOSB, PLPPR4, HYAL1, CELF6, PCDHGB5, PLCL2, FABP4, PLPP1, TMEM37, NMT2, CFP, CALB2, TTYH1, WNT11, ATP8A1, ADM, LIFR, TCF7, ADCY4, PLLP, TEK, CDKN2C, AMY2B, PCDHGA6, UTRN, PKP1, PDGFRA, LAMB3, CSTA, GNRH1, ALS2CL, APBA1, PGM1, DMD, YAP1, LY75, MEIS2, C1QTNF7, PDE8B, ST6GALNAC6, RNASE1, PCDHGA7, PKIA, ITGA6, GLDN, PHLDB1, PLCG2, PTGER3, ABHD6, SLCO4A1, RARRES1, AKAP6, ACVRL1, OAF, JADE1, NTRK2, PDE5A, IL6R, RCSD1, PROS1, CPNE8, BIN1, PTCH1, C6orf163, RASGRP2, FOXP2, AASS, SUN2, RNASE4, MAOA, LPAR6, SIK2, PDE1B, LRFN5, ELOVL3, IL36R, MRGPRF, RARRES2, AXIN2, COL14A1, PPP2R2B, STON1, CA11, TVP23A, TTC23, SNX21, N4BP2L1, RNF157, CPAMD8, ADAMTS3, SOBP, FOS, PLEKHG5, VEGFD, ARHGEF15, FGD5, ARRB1, STARD8, MOCS1, PLPP7, ZC3H12B, NFIL3, LTF, ANKAR, ROBO4, CCDC8, PDE1A, CUBN, PCDHGA5, DAPK2, S100B, EPHB6, KLHL21, ARID5A, RIMS3, PEAR1, SH3BP5, LRIG3, MITF, ARC, MCAM, ZNF366, BDNF, SIRPA, LOXL4, MAGI1, HSPB2, GABRE, IL11RA, ABLIM1, CACNA2D1, ADRA2C, CFD, APCDD1, SCUBE1, CKMT2, CAB39L, CACHD1, PEMT, ZEB2, MAMLD1, CSRP1, CCN5, TMEM139, GNAZ, IL6, WLS, EMX2, AMIGO2, TLR4, PTN, FCGBP, EFNB1, S100A4, NMNAT2, ESAM, SH3TC2, PCP4L1, MAP3K8, PROM1, PLA2R1, DCUN1D3, KCNK2, RBPMS2, TMEM220, CDC42EP3, PFKFB3, SLC47A1, HOXA4, MAML2, GALNT12, FBXL22, TMTC1, SAMD5, AFAP1L2, PRICKLE2, SDK1, TCF7L2, UNC5C, MATN2, RND3, A2M, FZD5, MTCL3, CEP126, PREX2, NNAT, ZBTB47, PDGFRL, FGF2, CCDC152, TRPC6, CRIM1, PTGDS, PLEKHM3, PDE1C, RNF150, PTGFR, SYT15, PCDHGB4, PLA2G5, PLPP3, GUCY1A1, ADAMTSL4, ADGRB1, DNAAF9, C3, CD302, THRSP, PRF1, ADAMTS5, OR2A1, TLN2, NRN1, LIMCH1, CDH5, SEMA6A, SLC16A4, MAB21L1, HAS3, ZDHHC15, IHO1, ANGPTL4, NLRP1, FIGN, NTN4, CDC42EP2, LPL, WDR86, ABCC9, GPER1, LILRB5, RGMA, MACF1, PLP1, GIPC2, MGLL, SLC16A7, NCAM1, SPEG, SRSF12, AKR1C2, MPPED2, CFAP70, PHYHIP, PKNOX2, PLA2G4A, C7, DENND2A, EYS, CPS1, GYG2, ARHGAP24, UGP2, AK5, LRCH2, ABCB1, TAL1, HSPB6, ADRA2B, F3, RASGEF1B, MYLK, PIWIL4, DIPK2A, PLCD3, SH3BGRL2, GAB3, TACR1, PCDHGB7, ARHGAP20, PM20D2, ADIRF, PLAG1, HSD17B11, PER1, VIM, ICAM2, NOSTRIN, TNFRSF1B, AKR1C3, GPR34, ZDHHC2, P2RY14, DNAJB4, AREG, RCBTB2, CCDC3, ADD3, PKD1L2, DIXDC1, KIF17, LURAP1, BTNL9, MARK1, GPX3, INKA2, OBSCN, EBF3, NCALD, FGF7, LMOD1, ADORA2B, ASB1, SYNPO2, FOXN3, CFL2, SLC25A25, CLCN6, FZD7, KLF11, RGS2, ZDBF2, APBB1IP, TNFRSF8, DEPP1, EPAS1, HCAR2, HACD1, KLHDC1, DMTN, MFNG, LDB3, MT1M, CC2D2A, PAPLN, PLB1, SLC29A4, SYPL2, LCA5, SLC60A1, RRAGD, SCN4B, EGR3, ITIH4, SLC9A9, ATP8B4, MAP7D3, TNS1, MYOZ1, PCCA, PGAP4, BHLHE41, GABARAPL1, FXYD6, MECOM, PDZRN3, PRDM11, CDH23, ADGRL4, GPIHBP1, PKDCC, SNCA, VSTM4, AIF1L, RYR3, USP53, REM1, PPARGC1A, ITPRIPL1, PLIN4, TLL1, TMT1A, ANXA1, HEY2, CALCOCO1, ACSS2, MYLK4, YPEL4, C16orf86, PLXNA4, HBB, ZNF677, RSPO3, GALNT17, CCL8, ECHDC1, MXRA7, RIPOR3, DOK5, PCNX1, PCDHB6, AVPI1, NR4A3, PPM1F, ACTA2, PRDM5, MMRN2, NAV2, LIMS2, LDHD, MRC1, PCDHGA9, ITIH5, ALDH2, PNRC1, CAT, IL20RA, REEP2, MTMR10, PYROXD2, CYP46A1, CHI3L1, GPLD1, KIT, MAF, CCDC80, FIGNL2, ITGB1BP1, STX11, TUBB2A, ARHGAP42, TPPP, LAMA2, IGFBP6, CYTL1, BEGAIN, EBF1, CLTCL1, TBX15, TFPI, CCL28, FES, RUNX1T1, LAMA4, CX3CR1, HOXA5, ACSL1, ZFP36, ASB2, NMB, F8, PRNP, DUSP6, SLC26A4, TCEAL2, RHOQ, APCDD1L, CCN1, WSCD1, MEST, ARHGEF4, SKAP2, PYGO1, ITGA10, IRAG1, TIE1, PCDHGB6, LHX6, PELI1, TACC1, MUSTN1, BMP2, MAP2, DDR2, RBMS3, S100A6, RARB, NECTIN3, C14orf132, HOXA7, TMEM100, ANO2, BCL11A, CHST2, ECHDC3, ACCS, SMIM3, CCDC89, SPMIP4, TMOD2, GPR75, LMO3, GAS2, INKA1, SOX18, PHYHD1, FAM149A, BOK, LRRC34, MTURN, CTNNAL1, CNTN3, CCR10, USP2, MFAP5, GPAM, OXTR, MSX1, RASL11A, MYO15B, JAG2, MEDAG, VSIR, LYVE1, LONRF3, ENTREP1, CCDC82, RBPMS, ZNF503, LIX1L, COL4A4, DNAJC18, TYRO3, MOB3B, CHRDL1, GPR146, PPARA, CFAP69, NACAD, GGTA1, FNDC4, GCOM1, IL33, EPHB1, ANTXR2, CDNF, RASL12, ARK2C, LDB2, DTNA, NPR3, GOLGA8B, EMCN, CCDC184, NLGN3, RFTN2, SYT2, GPBAR1, KLF5, CD163L1, OLFML2A, C2CD2, FAXDC2, SESN3, C1QTNF1, NUDT11, FGL2, THRA, APOL3, XDH, RUNDC3B, SH3D19, MICAL3, CD248, CEBPA, PKN3, SERPING1, KCNAB1, CCDC85A, SOCS2, TNFRSF10D, NFASC, KCNIP2, THRB, P2RY13, AHNAK, VXN, EPHA4, PPARG, GRID1, ZNF132, CCDC141, SOX6, TLE4, COL21A1, C1orf115, FRAS1, ZC3H12C, MAP1B, NAALAD2, C19orf12, CXCL2, LAMC3, EHD2, KL, KAT2B, FGFBP3, LDHB, DSEL, GLYCTK, VWF, DUSP1, PDE3B, GNG7, LMO2, ALPL, SLC15A2, MGP, JAM2, PALMD, MBNL2, NEXN, MALL, LTBP2, PALM2AKAP2, ITM2A, RETSAT, PKDREJ, CLDN5, LRRC8C, LRRK2, CAND2, ECM2, NLGN4X, RRAD, PRKCA, TPPP3, BCL6, NR3C2, DCLK1, SCN3B, MPZ, SOX7, CAPN3, TMCC3, JCHAIN, ARHGAP19, IRF4, FHOD3, B4GALT6, TTLL3, MT1X, TCF7L1, NPR2, PHGDH, CYBRD1, PDE2A, GPC3, CLIC5, C2CD4C, LPCAT2, MAOB, AKR1C1, ME1, ZNF608, IQSEC3, LGI4, TFCP2L1, KANK3, HADH, LPIN1, PECAM1, GRK5, PCDHB15, TDRP, PER2, KCNMB1, CHST7, AVPR1A, ROBO3, PPP1R14C, MAP3K5, TXNIP, AGER, TWIST2, FAT1, FAM89A, GOLGA8A, KCNT2, IRAG2, CXCL14, ABI3BP, CD244, CRISPLD1, NR4A1, BCO2, ECHDC2, MTARC1, NXPH3, KCTD14, MAPK10, TWIST1, PTPRB, TLR3, SORBS1, SLC38A3, PCDHB7, NR2F1, SEMA3G, PDGFA, RASD1, EEPD1, ZFP36L2, NKAIN2, TRIM68, SPNS2, KCTD12, RILP, SMOC1, CAPN11, PCDHGA2, RADIL, GPRASP1, WDR27, ZNF488, ARL4A, TMOD1, PGM5, SOCS3, FHL5, CITED1, CRYBG3, BCL2L2, FAM13A, ADCY5, SELENOP, ANPEP, ZFP2, POU6F1, DLG2, TMEM88, ADGRL2, DTX1, DZIP1, AOC2, LRRC70, GALNT15, KLHL3, POMC, MROH8, DAB2IP, PDE9A, AKAP19, RAB6B, HSD11B1, ARRDC3, GNG11, ERRFI1, CAMK1, CBX7, KLF9, GCNA, VAMP2, RAG1, CPE, CELF2, ZNF540, PTCH2, CAV1, TSPOAP1, SKIDA1, HOXA2, DGKI, SEMA3C, PKD2, GSN, TGFB1I1, SLC4A4, S1PR1, HOXA3, SCRN2, SULT1C4, HLF, SEC31B, KPNA5, MMRN1, SCN4A, NR3C1, MSRA, AFAP1L1, SHC4, MEIS1, EGFL7, CLEC3B, AIFM2, TFPI2, RNF39, PTGDR, ZNF385D, PTGER4, STAC2, GSTM5, CXCR2, PCDHB12, STXBP1, MAP2K6, TGFBR2, TRIM29, STAC, ADAMTS1, GDPD5, MYO16, SERPINF1, TSPYL2, TSPAN7, MEOX2, KLHL31, UST, SRL, MFGE8, ETS2, KLF10, MMP28, SGK1, FAM184A, KBTBD11, ABLIM3, FMNL2, PDP2, CCDC50, TRNP1, SOX5, ALDH1A2, STEAP4, SLC35G2, DST, SDK2, CARD6, CD200R1, LTBP4, KANK1, S100A1, TRIM9, ADAMTSL3, ESR2, CD36, PPP1R12B, IL7, GIMAP6, NIPSNAP3B, PPP1R3G, TRMT9B, LARP6, TENM2, C22orf23, TSSK3, HBEGF, PALM, RASSF9, RIPOR2, GFRA2, KLF2, DPP4, FBXO31, TNFRSF21, PTPN14, MBNL3, FOLH1, SCARF1, CHRNB2, ZNF423, CNTN4, RAPGEF3, PLD1, NGFR, PLEKHG6, TMEM170B, NT5E, CLMP, YBX3, TNXB, ST8SIA1, COL23A1, TTC28, PDGFD, RCAN1, FBLN5, CEP68, CCL14, L3MBTL1, PPP1R15A, NATD1, SLC25A27, APOLD1, THSD1, NKAPL, DNAH1, NPR1, VGLL3, FAM135A, PGAP1, PLAGL1, GOLGA7B, SPATA6L, FMO1, ADAM33, NFKBIZ, TMEM71, KCNA6, KLF15, ISLR2, SLC2A4, ETV3L, KIF26A, BCHE, SEMA6D, DMRTA1, ANXA3, SEC16B, TNFRSF25, KLF4, ADRA2A, CDK6, MPL, LRRTM2, PLCB1, RNF145, MET, IGSF10, GNE, EDNRB, QKI, JUN, FADS3, SAA2, PODN, TEF, ABCA10, RFX2, SLIT2, KCNJ2, TSPAN6, DCN, SYNE3, NEDD9, DLC1, ROR1, PHLDB2, GSTM2, PRKD1, HSPA12B, PLEKHF1, DPT, SGCE, ECSCR, FGF1, PIP4P2, DCDC2, PRRG1, CACNB4, IRAK3, ARAP3, VLDLR, ANKRD35, STOX2, L1CAM, CLEC14A, HDAC4, PLEKHH2, PRSS35, FHL1, TMEM200B, MYOM2, MCTP1, MFAP4, CPM, SELP, SOD3, RASL10B, BEST1, EGFR, CCDC9B, GNG2, FOLR2, TINAGL1, STAT5A, AKAP12, SLIT3, CDO1, SLFN13, FAM124A, LHFPL6, MICU3, PLAAT5, LRP1, FLRT2, SLC6A16, MPDZ, DDIT4L, EMILIN2, DGAT2, ACSS3, FOXO4, PDLIM3, CMTM7, SNCG, HOXA9, COL25A1, KLF8, TUBG2, EPB41L4B, SLCO3A1, STX1B, ASPRV1, ID1, CALCR, ARHGEF37, TCN2, LOC728392, SYNE1, PLCE1, EDA2R, PAMR1, PLTP, CX3CL1, NDRG2, KLHL4, ITPR1, AGTR1, PCDH9, CLIP3, SAMD4A, AMOTL1, FLI1, PTGS2, ACADS, ADGRF5, GIMAP7, SCN2A, MMP23B, GRIN2A, ACAD11, PCBP3, ARHGAP26, NFATC2, TMEM47, IGF2, TAGLN, HAAO, NR5A2, EDN1, INPP1, NAP1L5, ACSL4, CAV2, ARL10, USHBP1, CFI, GAS1, PRDM16, CPED1, ME3, MYRIP, F10, MYOM1, ZNF502, SERPINF2, NFAT5, LYSMD4, ARHGAP31, KCNJ12, PXDC1, ALPK3, FBXW7, KLB, TBC1D4, DHRS3, RPS6KA3, SYNPO, BOC, COQ8A, WTIP, DPYD, PNPLA7, HGF, ZNF334, TMBIM1, CYP2U1, CYP39A1, BACH2, PLIN2, LRRC4B, SYNM, ACSM3, EBF2, ANO6, PCOLCE2, ADTRP, LAMA1, RPS6KA2, TMEM237, SLC26A7, ABCD2, HABP4, IRX1, DPYSL2, RTL5, EGFL8, ADGRA3, RAB9B, ABCC6, AMIGO1, CRY2, FOXO1, FMO3, KIRREL1, FAM47E
Column: 12920_2019_554_MOESM6_ESM.xls-Supplementary_Table_S4-Genes_down-regulated_in_breast_cancer
Caption: a 2-fold change in expression cut off (P < 0.05) (Fig. 2a, Additional file **6**)  Table S5. List of genes that were identified as down-regulated in breast cancer at a 2-fold cut-off and with a Wilcoxon Signed Rank P-value less than 0.05. Mean expression is the average of the log2 ratio (cancer gene expression/normal gene expression) for each gene. P-values are from Wilcoxon Signed Rank test (Python) after adjustment (Benjamini-Hochberg procedure), and log10(P-values) were used to generate the volcano plot in Fig. 2a. (XLS 230 kb)

Genes (506): ABCG2, EMC4, COG3, WBP1, POLR1E, CNOT9, PRPF3, COX10, MAK16, DNAJC24, CDC123, MRM1, NEMF, PSMG2, EXOC2, XPR1, NENF, PHB1, ALG11, NOP2, MOCS3, MTO1, TRMT1, ATG7, MRTO4, VPS72, HSPE1, MAF1, GAR1, GUK1, LSM1, POLR1A, RBL2, PTH2, DSCC1, RPLP1, PSMD14, TRAPPC1, NUP107, MLH3, RIOK2, SLC29A3, CDC45, VPS29, SURF6, NSF, DUS4L, ERBB2, POLR2L, MECR, DPP6, NR1I4, MSMO1, ISYNA1, NOP56, SKIC2, UTP15, WDHD1, UQCRB, DR1, NOB1, GPN3, RUVBL2, AATF, PPP1R7, NARS2, MLST8, CSE1L, TAMM41, CDK9, NOTCH1, MSH4, POLR2E, COX15, CDC42, ATP6V1D, ALG2, GATB, WDR36, PAM16, XPNPEP3, ALG5, URM1, OXR1, ZMPSTE24, MUS81, MBD5, BST1, UQCR10, INO80, EXOSC9, NSMCE3, GCN1, MCM4, COQ6, DPH5, CCT2, PUS1, PIF1, MRPL19, NFU1, SMC3, XPC, RPS13, OGG1, DUS1L, CDC40, DAD1, RSL24D1, TGFBR1, NFS1, GET4, DNAJC21, CHLSN, SRP72, DUS2, ATPAF2, CDC6, IL1RAPL1, DUSP12, PLAA, TRUB1, SPTLC1, FEN1, PPARD, UTP3, GRWD1, MCM5, DMAP1, TAF6, MCM2, SF3B3, SURF4, LSM12, SEC13, MSH2, TRIT1, ORC5, FOSL2, PAN2, GTF2H4, AAR2, TP53RK, NUDT5, WDR76, PAK1IP1, PDCD11, MDN1, MED6, TCP1, LSM2, RIOK1, ATG5, HIKESHI, GNPNAT1, NOP58, KTI12, UBA1, IDH2, MRI1, SRSF5, RPTOR, ALG3, MTG1, RPF2, UBE2I, RRP15, GTF2H1, UFD1, GSX2, TAF13, UPRT, PIGK, GINS3, VPS45, BMS1, GID8, CWC27, UNG, UBE2K, GPN2, UTP4, JAG2, CDC16, RRN3, GPAA1, DIS3, NIT2, DUS3L, SF3A3, PLP1, LAP3, SUPT6H, NAA35, RPL38, NUS1, SUPT16H, MRPS16, RAD1, CTDSP1, VTI1B, OXA1L, KRR1, POU3F3, STK3, VPS41, DOLK, RFC1, STX5, AVL9, PUS7, SHPRH, POLR2C, SUPV3L1, CHEK1, AFG1L, MCM7, DKC1, GLE1, MRE11, REV1, POLR3K, REV3L, MAP2, DTYMK, FDFT1, POLR3D, GINS4, ATP23, POP5, RFC4, PSMC4, EXOC5, ELP2, ATG3, ALG1, MSH6, DPM1, COQ4, PUM3, PPT1, COA4, CNOT1, RBBP5, RAD18, COP1, HSPD1, SURF1, NUBP1, FIS1, MRPL17, PSMC5, TYW3, ADH4, UAP1, ORC2, ALKBH8, MRPL51, ATP5PF, OLA1, TMEM165, KRI1, PWP2, TPI1, RBFOX2, COG4, RTF1, CDC27, DNAI1, NUTF2, RPL28, APC2, HEYL, MTG2, DHX38, RPS3, PSD, FCF1, VPS25, COQ9, HAS1, SIL1, FRS2, MDH1, ALG8, UBE2H, SMC5, ELP4, NCAPG, TRMT10A, GTPBP4, PEX14, EMC3, DNM1, C2orf76, NOP9, PIGZ, ATRX, PHB2, TRMT61A, DHX15, PEX7, TRAPPC4, AIF1, MON2, BUB1, ECPAS, TRMT11, VAC14, ZPR1, WDR46, RPL5, EMG1, PMPCA, NAA25, DPH2, RPF1, POMP, PEX6, PEX2, SOD2, ATXN2, RRP8, UGP2, RPS20, MRPL32, RPS15, MMS19, COQ5, CCT3, TPRKB, SRXN1, SMC4, IST1, UTP23, SBDS, SLC13A4, NMD3, OTUB1, FA2H, PSMC2, COX17, ARL1, RRP12, VPS35, RFC2, USE1, PTPN13, ELP3, GSX1, TSR3, MNS1, TRAPPC5, PIKFYVE, MPC1, ADAT3, EIF3B, SSU72, NHP2, NAPEPLD, WDR82, MED10, WIPI1, PEX13, MSH3, PLRG1, DNAJC2, CD151, TPCN1, PIGC, COQ7, UCK1, SNRPD2, PUS3, TPSAB1, RAD50, LSG1, GET3, TIMM22, ARL3, PWP1, COX11, SEC63, SRP68, DBR1, CTDP1, ATR, PTCH2, CDC23, MED7, COQ2, GUF1, NIP7, CWH43, PKP1, PEX10, SLU7, PNO1, EHD3, ALG14, SCFD1, CTU2, CBR1, RFT1, RRP9, EXOSC10, REXO2, EXOSC4, RUVBL1, RER1, PRPF31, ALG12, MRPL9, NOP53, TOM1, DHODH, TIMM50, RFC5, DTD1, DPH1, TSR1, UNC50, PEX12, TAF5, RBM28, SNU13, OXSM, ADA2, NUF2, PRMT5, ELP1, ARF3, ADAT2, TRIM33, HAP1, DHX8, POLH, YJU2, EMC1, CDC7, LSM8, SPO11, CWC22, POLR2H, MCM3, CHMP6, FMN1, DMC1, SOFU1, PIGG, UTP25, PSMC1, LSM6, DNA2, MOGS, MRM2, SMC6, DLST, VCP, VPS52, OSGEP, LEO1, CDH1, PES1, SLC35B4, NPR2, GAB1, AFG2A, LSM7, ADI1, TRIM13, CCT7, CTU1, PEX3, RAD51, CAP2, GTF2H3, MCM6, PAN3, ISM1, WDR12, MRPL10, CCT5, CCT4, FAU, YKT6, EIF2AK4, EXOC8, ELF1, TBL3, SNF8, ESF1, SMPD2, UTP18, ALG9, MRPS12, RPN1, NAF1, ALG6, CCT8, SNRNP200, ORC4, RCE1, PDSS1, TIMM13, COG6
Column: 12920_2019_554_MOESM3_ESM.xls-Supplementary_Table_S2-Unnamed_1
Caption: genes. The resultant HYGIN contains 1009 human genes and 10,419 proposed SLIs (Additional file **3**)  Table S2. HYGIN network table. This table contains the initial mapping data from the yeast network where SL interactions are represented in pairs by A and B (Yeast Gene ID A, Yeast Gene ID B, Yeast Gene Name A, Yeast Gene Name B, E-value, and P-value). Through the 3-stage mapping process used to generate HYGIN, it also contains columns corresponding to Yeast Protein Accession (A and B), Human Protein Accession (A and B), and Human Gene Name (A and B). Human gene names were used to generate the network in Cytoscape. Due to some reciprocal screens in the initial yeast screen, there were some duplicate (reciprocal) entries in this table. Once the network was loaded into Cytoscape, “Remove duplicate edges” was used to eliminate reciprocal hits. This resulted in the 1,009 genes and 10,419 edges in the final HYGIN network. (XLS 2700 kb)

Genes (356): UTP23, PPT1, MAF1, RPTOR, MRE11, CDC16, CCT5, VPS35, USE1, GUF1, ELF1, VTA1, AAR2, KCNH6, SEC63, SF3A3, PSMC5, ARL1, SCFD1, PWP1, SURF4, PRPF3, YEATS4, TIMM13, NOTCH1, EMC2, EXOC5, COG6, RTCA, AFG2A, PIGG, MRTO4, RBFOX2, FGFR2, EMG1, MRI1, VPS53, PEX13, CDC123, EXOC2, ALG2, ALG12, UNC50, MSH6, TAF6, GDF6, RBL2, STIP1, UBA3, NOP14, POLR2E, SKIC2, ZMPSTE24, DSCC1, XPNPEP3, UQCR10, WDR26, GSX1, WDHD1, RER1, MED10, HEMK1, CDC6, WIPI1, POLR2H, ORC2, REV1, MSH4, MSH2, CDC42, PUM3, RFC5, POLR3K, EXOSC10, PMS1, PKP1, FCF1, VCP, XPR1, GID8, ADAT3, MLH1, BUD31, DLST, WDR12, DPH5, HSPE1, DHX15, DOLK, CD151, TRMT10A, PTH2, TRMT1, TIPRL, TOP3A, RANGRF, DNM1, PPARD, DPP6, SIL1, PMPCA, PAK1IP1, TIMM50, TIMM22, SMC4, PER1, RPL38, MECR, FIS1, SBDS, VTI1B, CHLSN, GET3, HFM1, NEMF, ATE1, TIMM44, COQ2, ANAPC11, CDC7, OTUB1, HEYL, EMC1, COG3, CDK9, ADH4, ABCE1, VAC14, PUS1, GCN1, SLC13A4, WDR82, COA4, PIGK, EXOC8, SMC6, DHX38, DAD1, HAS1, ARF3, MCM5, TPCN1, GTF2H1, ATXN2, MAK16, EXOSC4, OMA1, DMAP1, NUF2, TSR3, DHODH, MAP2, NUS1, UCK1, CTDP1, POLH, TAF13, MED6, REXO2, DNA2, PEX14, TRMT11, PEX2, ADAT2, ATP23, GINS4, METTL1, ALG1, NUDT10, CDC23, STX5, NAPEPLD, DNAJC24, RPN1, CDC27, TRAPPC1, PIGC, RRP8, XAB2, MRM2, DPM1, ALG6, CNOT1, SMC3, DIS3, PEX12, MOCS3, POU3F3, RPF1, LEO1, AVL9, PES1, RCE1, DUS2, ELP1, VPS29, SLC29A3, XPO1, NFU1, DUS3L, GUK1, NHP2, YKT6, ELP2, PHB1, PRPF31, NCAPG, POLR2G, CHEK1, FA2H, DBR1, WDR43, PEX3, ZPR1, TPSAB1, SNRPD1, COX10, MCM4, DPH2, UBE2I, RPS13, CWH43, ARL3, MCM7, EHD3, NSF, TCP1, KRR1, NUDT5, PSMC2, NPLOC4, PIGZ, KCNA1, IDH2, YJU2, BST1, SLU7, GSX2, REV3L, NOP56, CWC27, SEC13, TBL3, CWC22, FMN1, RPF2, CTU1, RFC4, ALG3, WDR4, C2orf76, CAP2, PEX10, PAN2, SACM1L, URM1, ELP4, PHB2, MOGS, PRC1, FAU, XPC, SF3B3, GAB1, GPAA1, TRAPPC4, ALG8, PIKFYVE, GNPNAT1, SHQ1, PDCD11, GPN2, ATRX, SOD2, RAD1, SHPRH, EXOSC9, MLST8, NOP2, SRSF5, ADI1, PLAA, POLR2B, PSMC1, TYW3, POLR1A, TGFBR1, PAN3, NUBP1, FDFT1, ALG5, CFDP1, PPP1R7, OXSM, TAF5, PRPF19, APC2, ATG3, UBE2M, RAD51, PLP1, COP1, LCMT2, RTF1, MPC1, ATG5, MNS1, RBBP5, UTP15, NIP7, MUS81, VPS72, PAM16, BUB1, LSM1, GLE1, LSM6, CTU2, OLA1, CCT4, UGP2, ELP3, LSM2, CTDSP1, SOFU1, SUPT16H, ORC4, MTO1, ALG14, PUS7, MCM2, PSMD14, KTI12, WDR76, JAG2, METTL18, SPTLC1, OGG1, PSMC4, COQ7, DPH1, GET4, EMC3, SRP54, RFC2, ATG7, TMEM165, MED7, DTYMK, VPS41, EIF3B, LSM7, SMC5, TXNL4A, CDC45, RRN3
Column: 12920_2019_554_MOESM3_ESM.xls-Supplementary_Table_S2-Unnamed_3

Genes (914): PSMD12, GTPBP4, SLC8B1, RANGAP1, XPC, PUS1, CAPN7, SDAD1, CDC45, FAAH, ATP6V1D, DDX51, TPRKB, LIG1, ADI1, TFIP11, PSMC3, HDHD5, FA2H, CCT3, HSPD1, HSPE1, DNAJC24, SRP68, YJU2, IARS1, HDHD3, AMD1, ABCB7, TACO1, RBBP5, POLR1E, USE1, MAN2C1, HUWE1, RAE1, SSU72, RUVBL1, COX17, BRIX1, PSMC4, SMC5, RPE, VPS45, CAPZB, GET4, MSH2, XRCC3, NUDT5, ATP5PO, EXOSC10, CCT8, RPS20, CPOX, GUK1, NOC3L, TADA2A, DECR2, NFU1, DPH2, SOD2, GALT, MRM2, MED10, SRPRB, NDOR1, PAN3, SC5D, UTP4, NAA25, ATP5PD, NIT1, WDR82, CEBPZ, NSMCE1, DENR, NOB1, ABAT, TIMELESS, CNOT1, IGHMBP2, ETF1, UTP25, EIF2S1, TRMT9B, CWC22, MTHFR, SRM, TAMM41, BLMH, PLAA, PFDN6, IDNK, ALG3, ZNF593, ADAT3, MSMO1, MRPL32, ECPAS, PWP1, EIF2A, PRPF3, CMPK1, TBCB, AVL9, CCNC, PCNA, TAF5, EEF1AKMT1, COA4, RICTOR, ATP5PB, POLR3F, ALG11, DHDDS, MCM5, RNMT, GFM1, GATB, MCM4, FH, SLC66A2, ATG7, PNP, NOLC1, HLTF, ADH5, EIF3I, DHX38, ANAPC10, FPGS, PHB2, DMAP1, PSMC5, MRGBP, DDX55, SIL1, PMPCA, FARSB, PES1, SETD6, GTF2H1, NUTF2, MRPL17, PRKCSH, EIF2B1, SMC3, PRMT5, SDHB, ABHD11, MED6, SEH1L, KARS1, PARS2, MDN1, AFG1L, PAN2, MDH2, RFC2, RMND1, PRPF4, VPS35, CYP51A1, TNPO3, CTU2, PIGB, TRMU, SPCS3, DEPDC5, BCKDK, XPNPEP3, SMC4, PUS7, NARS1, PSPH, TIMM22, TIMM13, AADAT, UBE2G2, PIGM, COG6, MLH3, AGXT, KRR1, RIOK2, CWF19L1, PTPA, ACTR2, KDSR, WDR76, NUS1, SEC61G, ERCC3, TRUB1, NOP56, COQ9, GNL2, DHODH, NAF1, POLD2, PIN1, PPM1G, MOCS3, MSH4, TYW3, GLDC, FBXW7, SRD5A3, PI4KB, SUPT3H, TXNL4A, WDR45B, PIGV, EIF2AK4, SAE1, SNRNP200, COQ2, MLST8, PRPF31, AMT, BUB1, TRMT61A, WDR74, EIF3B, OXSM, EIF2B3, PEX10, VBP1, HACL1, PIKFYVE, COX5A, AFG2A, MMS19, ATG5, BIN3, VTI1A, THUMPD1, ASNSD1, TRMT6, ADHFE1, PAFAH1B1, HSPA5, GCN1, SLC25A19, ALG5, CDC123, KIFC1, GTF2B, EXOC8, DPM1, WDR3, NCS1, G6PD, RPL38, DENND11, OAT, ATP5F1B, NOP53, KRI1, RPF1, EMC1, DIMT1, EXOSC4, ALG1, TMEM97, SLC25A3, PSMA6, TRMT10A, UPF2, SUPT16H, MCM2, XPA, PIGZ, PDHB, KRABD2, POLE, NIP7, CHEK1, PAM16, COQ6, SNRPD2, RSL24D1, TBCA, UQCRB, ROMO1, PRPF39, COPA, PDXK, GTF2E2, PRELID1, MON2, UPRT, PIGU, ABCF3, QRSL1, PEX12, BMS1, URM1, UTP18, RNF10, MTG1, MIOS, CDC27, SLC31A1, AP3D1, ALG6, TRIP12, PIGW, UNG, NSF, TTI1, MRTO4, CCT7, SLC25A16, MSRA, SPTLC1, PUM3, UQCR10, IPO11, PSMD6, PARL, DUS3L, PTRH2, TAF13, PSAT1, SUPT6H, WDHD1, LSM8, IPO4, ATP5F1C, RRP15, RPTOR, DLAT, MTHFS, LSM12, NIT2, PSMD4, UFD1, DKC1, TMEM205, CDC16, MRPL3, PEX3, RPS3, TIMM50, PISD, IDH3A, CWH43, HIRA, YOD1, GPN2, PIGT, FGGY, ARPC2, UNC50, ABCG2, RUVBL2, MYBBP1A, RCE1, EMC4, LARP6, PELO, FDXR, CAD, DDX18, SUGT1, PRPF6, EIF2D, MRE11, CRNKL1, CHMP6, PEX7, SF3A3, TXNDC9, RBM28, ALG12, MCM3, SF1, PPAT, RFT1, CARS1, PEX6, NOP9, PSMA2, PBDC1, GINS3, ENDOG, DARS2, ERCC4, COX5B, DDX27, NMD3, ALG9, PIGF, NSDHL, MUS81, GPAA1, DHX15, UBE2I, COX10, GTF2H4, SF3B6, DUS4L, DNA2, PIGO, MRPL2, MAK16, CCDC25, MCM6, POLR3H, ALYREF, RAD18, CDC6, DDX31, WRN, DUS1L, SEC22B, ANAPC2, APEX2, TRMT1, SLC39A9, FDFT1, COQ4, MED7, PDCD6IP, TSG101, PSMD8, MVD, LETM1, EXOSC2, RFC3, MCM7, GINS1, PIGK, NCAPH, GTF2H3, RBSN, ALG8, LCMT1, PEX13, WDR1, PSMD9, NHP2, MSH6, NFS1, CPSF2, VCP, NUF2, ACP1, ABHD13, RPL5, PDCD11, MRI1, OPLAH, IARS2, BCS1L, MOGS, SURF6, POLR2L, TMEM165, RAB7A, SRXN1, MAEA, THG1L, RRP8, DNPEP, DCAF13, POLR3A, ARFRP1, WDR59, SLC25A20, ERGIC3, CTDP1, DLD, TLDC2, KLHDC4, HIBCH, COPE, GNL1, VAC14, GAR1, MRPL46, UBE2H, SLC25A1, UBC, DAD1, GPI, POLD1, PFDN4, DLST, SMC6, CDK7, MRPL15, MTIF2, RRN3, NOP2, YARS1, SCFD1, SRP72, MRPL23, DPH5, ACTR6, PSMD7, NUP107, DDX23, FEN1, ATAD1, GINS4, PSMB2, NEMF, LTA4H, GINS2, CDC42, TRAPPC4, MAD2L1, PCID2, ALG14, UROS, DTYMK, ISYNA1, CDK9, CHAF1B, ESF1, PHB1, CPSF1, PPP1R7, POLH, DTD1, LSS, EIF2B2, RRP12, ETFDH, DMC1, SLC35B1, PDCD2, UROD, AANAT, ABT1, MAF1, SEC63, THNSL2, CTH, ALG2, ESD, IST1, CNOT9, PWP2, HSD17B4, PRUNE1, DHPS, VPS29, RAD51, PEMT, RPN1, CWC27, PIGP, TCP1, DHDH, PFDN5, TRIT1, CAT, PUS3, KTI12, VPS72, EMC3, NARS2, POMP, RTF1, POLR1A, C2orf76, PSMD2, TPK1, SLU7, MSH3, ADCK2, LEO1, MRPL11, ATP23, PDSS1, ERCC5, XYLB, WDR45, SLC25A10, SURF4, PHF5A, STK16, BOLA3, DDX24, LARS1, CDC23, TP53RK, OLA1, MTRFR, NAA20, NCAPG, PITRM1, PSMC1, CCT2, CPT2, ANKZF1, PSMD14, YARS2, TBCE, PPID, ATP6V0C, EXOSC9, MPI, TAF6, RPF2, OXA1L, TRIP13, METAP2, HELLS, PIGC, NUDT12, WARS1, PSMC6, NUP98, PSMD11, PSMB4, ELP1, USP14, RRP9, NOL10, SBDS, PRIM2, RPP30, POP5, COPB1, DUS2, CCT5, LIPT2, CHLSN, ADK, DR1, DUSP12, DPH1, AARS1, POLR3K, ACAT1, EIF3A, LSM1, SPHK2, BOLA2B, TSR3, ORC2, HCCS, RER1, GSS, DHX8, PAK1IP1, PEPD, PRPF8, MPPE1, UTP23, ATG3, PSMA4, POLR2H, DNAJC21, GCSH, RFC4, REV3L, ATR, ASCC3, PEX14, SLC16A6, EXOC5, CYC1, NIF3L1, SRPRA, AATF, SLX1B, COG3, COX15, RPS13, SMARCAD1, RABGGTB, SRR, CDA, LSM6, LIG4, SUCLA2, PSMB1, EIF4A3, ALDH4A1, HSD17B7, RFC1, BYSL, ARPC3, ORC4, TMEM115, CSE1L, RPL27A, POLR2A, RPS15, CHMP3, COX11, PPP5C, TRNAU1AP, ELOF1, USP10, SMYD5, WDR6, RBM34, PPME1, FAXDC2, CLINT1, ARL1, SSRP1, PSMB3, BCCIP, CTU1, EFL1, CCT4, OGG1, UPF1, ING3, ABTB1, SPHK1, UTP3, UBE4B, PLRG1, ZC3H15, EXOC2, SKIC3, RCC1, SNRPF, DNM1L, EIF2S2, DIS3, SNX8, LSM2, SF3B3, POLR3D, ATP13A1, PI4KA, GNPNAT1, TRAPPC5, MYG1, EIF2B4, PNO1, DDOST, UBE2J2, LTN1, POLR2C, REXO2, GID8, FAHD1, INO80, POLA2, ATPAF2, PFN4, YKT6, SKIC2, GLE1, POLE3, WRNIP1, MTG2, VPS25, CDC7, NUBP2, CDC40, WDR18, EIF6, DOHH, NAT10, DPP3, MRPS12, AGL, MGLL, ITPA, PPTC7, RANBP1, FBXO9, IGBP1, ELP4, CHMP2A, DDX46, GGPS1, HAAO, PSMD10, CLPX, NPRL2, ELP2, ZMAT2, NOP58, POLR3C, TSR1, ELP3, UTP15, CYB5R2, ZMPSTE24, MRPS16, PEX2, DOLK, CHTF18, RBM19, POLR2E, PSMC2, EMG1, SEC13, MVK, KPNB1, MECR, GTF3C3, MTREX, EIF3C, NCAPD2, WDR12, LDHD, SUCLG1, RAD54L, COQ5, SGPL1, PSMA3, IPO9, DNAJC2, UBE2K, DDX10, SURF1, CRLS1, PFDN2, AIFM2, ADAT2, HIKESHI, GTPBP8, SCYL1, TRAPPC1, RGN, METTL14, SLC25A26, SNW1, LSM7, ETFA, PIGS, GUF1, RAD50, SNF8, SUPV3L1, MAN1B1, PSMA5, ORC5, TRRAP, DSCC1, FIS1, GLUL, AAR2, RIOK1, FARSA, ARFGAP1, UBA1, SART1, MRM1, DRG2, STX5, DYNC1H1, PIGG, ARCN1, PRDX5, GRWD1, FCF1, COQ7, MRPL43, UCKL1, TBL3, COG4, ZPR1, DDX54, DDX56, POLA1, REV1, ALDH5A1, SNU13, GPN3, TPI1, DBR1, GTF2E1, KMO, XPOT, NUBP1, NAPEPLD, DCAKD, UGP2, SLC33A1, KAT5, NADSYN1, TRMT11, LIPT1, SPO11, RNASEH2A, SMPD2, CHMP5, GFM2, GCLC, RFK, WDR36, PIF1, PABPC1L2B, XPR1, MTO1, NAA35, CTNS, ALLC, WDR46, VPS41, VPS52, GET3, SLC35B4, XPO5, NSUN2, PFAS, CBS, SFXN5, OSGEP
Column: 12920_2019_554_MOESM3_ESM.xls-Supplementary_Table_S2-Unnamed_10

Paper: PMC6660958 (part 2 of 3)
